Paper: PMC8981151
Gene lists read by software from the paper's tables and supplementary files (Rummagene). Names were converted to human gene symbols, whatever the organism studied; row order is not kept.

Column: fnmol-15-816182.nxml--CircRNAs
Caption: and SHOC2 were found to affect secondary brain injury in acute CNS injury models (**Table 2**)  The functions and molecular targets of circRNAs in acute CNS injury modelsTLK1DLGAP4HECTD1UCK2SHOC2AFF1SCMH1Lrp1bANRILZNF292CCDC9TYW1chr8_87,859,283-87,904,5480003423000676870790025984008018001372
Genes (10): TYW1 SHOC2 UCK2 HECTD1 DLGAP4 CCDC9 SCMH1 AFF1 ZNF292 TLK1
